Source: Rummagene, which extracts columns of genes from supplementary tables. Genes are given as human symbols even where the study used another organism, and not in the table's order.

Genes (5): AREG BTC EGF EREG GAPDH
Column: bjc2014637a.pdf-2-Unnamed_1

Paper: PMC4453656
